Source: Rummagene, which extracts columns of genes from supplementary tables. Genes are given as human symbols even where the study used another organism, and not in the table's order.

Genes (16): A2M, APOA1, C3, CASP4, DEFB4A, HIVEP2, HPSE, KRT75, LPO, LRP1B, PLG, S100A10, S100A7, SERPINA1, SERPING1, SETD2
Column: fphys-09-00444.nxml--Protein
Caption: The following results were obtained from the proteomic analysis, for differentially expressed proteins (Table **2**)  The most prominent protein findings among the three comparisonsG1-CTRLS100A7DEFB4AA2MSERPINA1LPOS100A10CASP4G1-G2C3SERPING1APOA1PLGG2-CTRLSETD2HIVEP2HPSELRP1BKRT75

Genes (1980): A1BG, A2M, A2ML1, AARS1, ABCA13, ABCD3, ABCF1, ABCF3, ABHD14B, ABHD5, ABI1, ABLIM1, ABRACL, ACAA1, ACAA2, ACAD9, ACADM, ACADVL, ACAP2, ACAT1, ACAT2, ACBD3, ACLY, ACO1, ACO2, ACOX1, ACOX3, ACP3, ACSL1, ACSL3, ACTB, ACTBL2, ACTC1, ACTN1, ACTN4, ACTR1A, ACTR1B, ACTR2, ACTR3, ADD3, ADH7, ADIRF, ADK, ADRM1, ADSL, ADSS2, AFDN, AFM, AGA, AGL, AGR2, AGT, AHCY, AHNAK, AHNAK2, AHSG, AIF1L, AIFM1, AIMP1, AIMP2, AK1, AK2, AK3, AKAP9, AKR1A1, AKR1B10, AKR1C1, AKR1C2, AKR7A2, ALAD, ALB, ALDH16A1, ALDH1A1, ALDH1A3, ALDH2, ALDH3A1, ALDH3A2, ALDH4A1, ALDH7A1, ALDH9A1, ALDOA, ALDOC, ALOX12, ALOX12B, ALOX5, ALPK3, AMBP, AMPD3, AMY1A, AMY2B, ANG, ANKFY1, ANKRD13A, ANKRD22, ANKRD35, ANP32B, ANP32E, ANPEP, ANXA1, ANXA11, ANXA2, ANXA3, ANXA4, ANXA5, ANXA6, ANXA7, ANXA8, ANXA8L1, ANXA9, AP1B1, AP1G1, AP1M2, AP1S2, AP2A1, AP2A2, AP2S1, AP3B1, AP3D1, APEH, APEX1, APMAP, APOA1, APOA2, APOA4, APOB, APOBR, APOE, APOH, APP, APPL1, APRT, ARCN1, ARF3, ARF4, ARF5, ARF6, ARFIP1, ARG1, ARHGAP1, ARHGDIA, ARHGDIB, ARHGEF1, ARHGEF10L, ARHGEF2, ARIH1, ARL1, ARL3, ARL6IP1, ARL6IP5, ARL8B, ARPC1A, ARPC1B, ARPC2, ARPC3, ARPC4, ARPC5, ARPC5L, ASAH1, ASL, ASMTL, ASPG, ASPH, ASPRV1, ASS1, ASXL1, ATG3, ATG7, ATIC, ATL3, ATM, ATP11B, ATP13A1, ATP1B1, ATP2A2, ATP2A3, ATP5F1A, ATP5F1B, ATP5F1C, ATP5F1D, ATP5ME, ATP5MF, ATP5MG, ATP5PB, ATP5PD, ATP5PF, ATP5PO, ATP6V0A1, ATP6V0D1, ATP6V1A, ATP6V1B2, ATP6V1D, ATP6V1E1, ATP6V1F, ATP6V1G1, ATP6V1H, ATR, AZGP1, AZU1, B2M, B3GNT3, B4GALT1, BACH1, BAG3, BAG5, BAG6, BAIAP2, BANF1, BASP1, BCAP31, BCL2L13, BDH1, BICD2, BICDL2, BID, BIN2, BLMH, BLVRA, BLVRB, BNIPL, BOLA2, BPGM, BPI, BPIFA1, BPIFA2, BPIFB1, BPIFB2, BPNT1, BROX, BST1, BTF3, BTF3L4, BUB3, BZW1, BZW2, C1QBP, C1QC, C1QTNF3, C1orf116, C3, C4A, C6, C7, C9, CA6, CAB39, CAB39L, CAD, CALM1, CALML3, CALML5, CALR, CALU, CAMK2D, CAMP, CAND1, CANX, CAP1, CAPG, CAPN1, CAPN2, CAPNS1, CAPNS2, CAPZA1, CAPZA2, CAPZB, CARHSP1, CARS1, CASP14, CASP4, CAST, CAT, CBFB, CBR1, CBR3, CBX1, CBX3, CCDC47, CCDC6, CCDC80, CCL28, CCNDBP1, CCS, CCT2, CCT3, CCT4, CCT5, CCT6A, CCT7, CCT8, CD14, CD177, CD2AP, CD55, CD59, CD81, CD9, CDA, CDC37, CDC42, CDC42BPA, CDC42BPB, CDH1, CDK5RAP3, CDSN, CEACAM1, CEACAM5, CEACAM7, CEACAM8, CENPF, CEP250, CES1, CES2, CFAP43, CFB, CFH, CFL1, CGN, CGNL1, CGREF1, CHAD, CHCHD3, CHI3L1, CHI3L2, CHID1, CHIT1, CHMP2A, CHMP3, CHMP4B, CHMP5, CIAPIN1, CKAP2, CKAP4, CKB, CKMT1A, CLCA4, CLEC3B, CLIC1, CLIC3, CLIC4, CLINT1, CLIP1, CLPTM1, CLTB, CLTC, CLU, CMAS, CMPK1, CNDP2, CNFN, CNN2, CNN3, CNOT1, CNOT12, CNP, CNPY2, COA3, COASY, COL4A4, COL4A5, COL6A1, COL7A1, COMT, COPA, COPB1, COPB2, COPE, COPG1, COPG2, COPS2, COPS4, CORO1A, CORO1B, CORO1C, COTL1, COX4I1, COX5A, COX5B, COX6B1, COX6C, COX7A2, COXFA4L3, CP, CPA4, CPD, CPE, CPNE1, CPNE3, CPPED1, CPT2, CRABP2, CRCT1, CRIP1, CRISP3, CRK, CRKL, CRLF3, CRNN, CROT, CRYAB, CRYZ, CS, CSDE1, CSE1L, CSK, CSMD3, CSNK1A1, CSNK2A1, CSNK2B, CST1, CST2, CST3, CST4, CST5, CSTA, CSTB, CTNNA1, CTNNA2, CTNNB1, CTNND1, CTPS1, CTSB, CTSC, CTSD, CTSG, CTTN, CTTNBP2, CTTNBP2NL, CUL3, CUL4B, CUL5, CUTA, CYB5R1, CYB5R3, CYBB, CYC1, CYCS, CYFIP1, CYFIP2, CYP1A1, CYP2S1, CYP4F2, CYP4F22, CYRIB, DAAM1, DAG1, DARS1, DAZAP1, DBI, DBNL, DCD, DCPS, DCTN1, DCTN2, DCXR, DDAH2, DDB1, DDI2, DDOST, DDRGK1, DDT, DDX1, DDX17, DDX19A, DDX39B, DDX3X, DDX46, DDX6, DECR1, DEFA1, DEFA3, DEFB103A, DEFB4A, DENR, DERA, DGKA, DHCR7, DHPS, DHRS1, DHRS7B, DHX15, DHX29, DHX9, DIAPH1, DIP2B, DLAT, DLD, DLST, DMBT1, DMKN, DMXL2, DNAH1, DNAH10, DNAH17, DNAH3, DNAH6, DNAH9, DNAJA2, DNAJB1, DNAJB11, DNAJB6, DNAJC13, DNAJC3, DNAJC5, DNAJC7, DNM1L, DNM2, DNPEP, DNPH1, DOCK9, DOP1B, DPM1, DPP3, DPP4, DPY30, DRG1, DSC2, DSC3, DSG1, DSG3, DSP, DST, DSTN, DUOX1, DYNC1H1, DYNC1I2, DYNC1LI2, DYNLL1, DYNLL2, DYSF, ECH1, ECHS1, ECM1, ECPAS, EEA1, EEF1A1, EEF1B2, EEF1D, EEF1G, EEF2, EFHD2, EFTUD2, EHBP1L1, EHD1, EIF1, EIF2A, EIF2AK2, EIF2B2, EIF2S1, EIF2S2, EIF2S3, EIF3A, EIF3B, EIF3CL, EIF3D, EIF3E, EIF3F, EIF3G, EIF3H, EIF3I, EIF3J, EIF3K, EIF3L, EIF3M, EIF4A1, EIF4A2, EIF4A3, EIF4B, EIF4E, EIF4EBP1, EIF4G1, EIF4G2, EIF4H, EIF5, EIF5A, EIF5B, EIF6, ELANE, ELOC, EML2, EML3, ENDOD1, ENDOU, ENO1, EPHA2, EPHX1, EPHX2, EPPK1, EPRS1, EPS15, EPS15L1, EPS8L1, EPS8L2, ERAP1, ERMP1, ERO1A, ERP29, ERP44, ESD, ESRP1, ESRP2, ESYT1, ESYT2, ETF1, ETFA, ETFB, ETFDH, ETHE1, EVPL, EWSR1, EXOC1, EXOC2, EXOC4, EXOC5, EXOC6B, EZR, F11R, FABP5, FAH, FAM162A, FAM25A, FAM3D, FARSA, FARSB, FASN, FAU, FBL, FBXO3, FCGBP, FDPS, FDXR, FERMT3, FEZF2, FGA, FGB, FGG, FH, FILIP1, FKBP15, FKBP1A, FKBP2, FKBP3, FKBP4, FLG, FLG2, FLII, FLNA, FLNB, FLOT1, FLOT2, FMNL1, FN1, FNTA, FOLR1, FRMD4A, FSCN1, FSIP2, FUBP1, FURIN, FUT3, G3BP1, G6PD, GAA, GAK, GALE, GALK1, GALNS, GALNT1, GALNT3, GAN, GANAB, GAPDH, GART, GBA1, GBE1, GBF1, GBP2, GBP6, GBP7, GC, GCA, GCN1, GCNT3, GDI1, GDI2, GDPD3, GET3, GET4, GFM2, GFPT1, GFUS, GGCT, GGH, GID8, GIGYF2, GIPC1, GLG1, GLO1, GLOD4, GLRX, GLRX3, GLTP, GLUD1, GLUL, GM2A, GMFG, GMPPA, GMPPB, GMPS, GNAI2, GNAI3, GNAS, GNB1, GNB2, GNG12, GNL1, GNPTG, GOLGA2, GOLGA3, GOLGA4, GOLGB1, GOLM1, GOLPH3L, GOT1, GOT2, GPD1L, GPD2, GPI, GPR179, GPT2, GRAMD4, GRB2, GRHPR, GRK2, GRN, GRPEL2, GSDMA, GSN, GSPT1, GSR, GSS, GSTK1, GSTM3, GSTO1, GSTP1, GSTT1, GTF3C1, GUK1, GYG1, H1-0, H1-4, H1-5, H2AC20, H2AC21, H2AZ1, H2BC12, H3-3A, H3C15, H4C1, HACL2, HADH, HADHA, HADHB, HAL, HARS1, HBA1, HBB, HBD, HCLS1, HDAC2, HDGF, HDLBP, HEBP2, HECTD1, HEPHL1, HERC1, HEXB, HIBCH, HINT1, HIVEP2, HK1, HK2, HK3, HM13, HMCN2, HMGB1, HMGB2, HMGCL, HMGCS1, HMOX1, HMOX2, HNRNPA1, HNRNPA2B1, HNRNPA3, HNRNPAB, HNRNPC, HNRNPD, HNRNPDL, HNRNPF, HNRNPH1, HNRNPH2, HNRNPH3, HNRNPK, HNRNPL, HNRNPM, HNRNPR, HNRNPU, HNRNPUL1, HNRNPUL2, HOOK1, HOOK3, HOPX, HP, HP1BP3, HPRT1, HPSE, HPX, HRG, HRNR, HSBP1, HSD17B10, HSD17B12, HSD17B4, HSDL2, HSP90AA1, HSP90AB1, HSP90B1, HSPA1A, HSPA2, HSPA4, HSPA4L, HSPA5, HSPA6, HSPA8, HSPA9, HSPB1, HSPB8, HSPD1, HSPE1, HSPG2, HSPH1, HTN1, HTRA1, HUWE1, HYDIN, HYOU1, IARS1, IARS2, IDE, IDH1, IDH2, IDH3B, IDI1, IFT140, IGBP1, IGLL5, IL18, IL1RN, IL36A, IL36G, IL36RN, ILF2, ILF3, IMMT, IMPA1, IMPA2, IMPDH2, INPP1, INTS10, IPO13, IPO4, IPO5, IPO7, IQGAP1, ISG15, ISOC1, ITGAM, ITGB2, ITIH1, ITIH2, ITIH4, ITPA, ITPR2, IVL, JCHAIN, JMJD7, JUP, KARS1, KCMF1, KHSRP, KIAA1217, KIF13B, KIF5B, KLC1, KLC3, KLK1, KLK10, KLK11, KLK13, KLK14, KLK7, KMT2A, KMT2B, KMT2C, KNG1, KPNA4, KPNA5, KPNB1, KPRP, KRT1, KRT10, KRT12, KRT13, KRT14, KRT15, KRT16, KRT17, KRT18, KRT19, KRT2, KRT23, KRT24, KRT28, KRT3, KRT31, KRT32, KRT33B, KRT34, KRT36, KRT4, KRT5, KRT6A, KRT6B, KRT6C, KRT7, KRT71, KRT73, KRT74, KRT75, KRT76, KRT77, KRT78, KRT8, KRT80, KRT84, KRT85, KRT9, KRTDAP, KTN1, LACRT, LAD1, LAMA3, LAMB2, LAMP1, LAMP2, LANCL1, LAP3, LARP1, LARS1, LASP1, LCN1, LCN2, LCP1, LDHA, LDHB, LDLR, LETM1, LGALS3, LGALS3BP, LGALS7, LGALSL, LMAN1, LMAN2, LMBRD1, LMNA, LMNB1, LMNB2, LMO7, LONP1, LPO, LRBA, LRFN2, LRG1, LRP1B, LRPPRC, LRRC47, LRRC59, LRRFIP1, LRRFIP2, LRRK2, LRSAM1, LSP1, LSS, LTA4H, LTF, LUC7L2, LY6G6C, LYPD3, LYPLA1, LYPLA2, LYZ, MACF1, MACROH2A1, MACROH2A2, MAGOH, MAL2, MAN2B1, MANF, MAOA, MAOB, MAP2K1, MAP2K3, MAP2K4, MAP3K21, MAP4, MAPK1, MAPK13, MAPK14, MAPK3, MAPRE1, MAPRE2, MARCKS, MARCKSL1, MAT2A, MATR3, MAVS, MCCC1, MCFD2, MCTS1, MCU, MDH1, MDH2, MDN1, ME1, METAP1, METAP2, MGAM, MGAT1, MGLL, MGP, MGST2, MGST3, MIA3, MICALL1, MIF, MLF2, MMP8, MMP9, MMS19, MMUT, MNDA, MOGS, MON2, MOSPD3, MPDU1, MPO, MPP7, MPRIP, MPST, MROH1, MROH2B, MSLN, MSN, MT-ATP6, MT-CO2, MTAP, MTCH2, MTDH, MTHFD1, MTOR, MTPN, MUC16, MUC19, MUC21, MUC5B, MUC7, MVD, MVK, MVP, MX1, MYCBP2, MYCBPAP, MYD88, MYH10, MYH11, MYH14, MYH7B, MYH9, MYL12B, MYL6, MYLK, MYO18A, MYO1C, MYO1D, MYO1E, MYO1F, MYO5B, MYO6, MYO9A, MYO9B, MYZAP, NAA10, NAA15, NACA, NADSYN1, NAGK, NAMPT, NAP1L1, NAP1L4, NAPA, NAPG, NAPRT, NARS1, NAV1, NBAS, NBEAL2, NCCRP1, NCF2, NCF4, NCK2, NCKAP1, NCSTN, NDEL1, NDRG1, NDRG2, NDUFA10, NDUFA13, NDUFA5, NDUFA6, NDUFA9, NDUFAB1, NDUFB11, NDUFB8, NDUFS1, NDUFS2, NDUFS8, NDUFV2, NEB, NEBL, NEDD8, NHERF1, NIBAN1, NIBAN2, NIT2, NLRX1, NME1, NME2, NMT1, NNT, NOL3, NOMO3, NONO, NOP58, NPC2, NPEPL1, NPEPPS, NPLOC4, NPM1, NQO1, NRAS, NSDHL, NSF, NSFL1C, NSUN2, NT5C, NT5C2, NT5C3A, NUCB1, NUCB2, NUCLEOLIN, NUDT21, NUMA1, NUP133, NUP62, NUP93, NUTF2, OBSCN, OGA, OGDH, OLA1, OLFM4, OPA1, OPRPN, OPTN, OR1M1, ORM1, ORM2, OS9, OSBPL8, OSTC, OSTF1, OTUB1, OXCT1, OXSR1, P4HB, PA2G4, PABPC1, PABPC4, PACSIN2, PACSIN3, PADI1, PADI2, PADI4, PAFAH1B1, PAFAH1B2, PAFAH1B3, PAFAH2, PAICS, PALMD, PAM, PAPSS1, PARD3, PARK7, PATJ, PCBP1, PCBP2, PCK2, PCLO, PCMT1, PCNT, PCNX1, PCYOX1, PCYT2, PDAP1, PDCD10, PDCD6, PDCD6IP, PDE4DIP, PDHA1, PDHB, PDIA3, PDIA4, PDIA6, PDLIM1, PDLIM2, PDLIM5, PDXK, PDZD11, PDZRN3, PEA15, PEBP1, PEPD, PEX19, PFDN4, PFKL, PFKP, PFN1, PGAM1, PGD, PGK1, PGLS, PGLYRP1, PGLYRP2, PGM1, PGM2, PGRMC1, PGRMC2, PHACTR4, PHB1, PHB2, PHGDH, PHKB, PHPT1, PI3, PIGR, PIP, PIR, PITHD1, PITPNA, PITPNB, PKHD1, PKHD1L1, PKM, PKP1, PKP3, PLA2G2A, PLA2G4B, PLAA, PLAUR, PLBD1, PLCB3, PLCD1, PLD1, PLEC, PLEKHA1, PLG, PLIN3, PLOD1, PLP2, PLS1, PLS3, PLTP, PLXNB2, PMM2, PMPCA, PMVK, PNN, PNP, PNPO, PODXL, POF1B, POLE, POLR1C, POLR2A, PON1, POR, POTEI, PPA1, PPA2, PPCS, PPIA, PPIB, PPIC, PPIF, PPIL1, PPL, PPME1, PPP1CB, PPP1CC, PPP1R12A, PPP1R13L, PPP1R14B, PPP1R7, PPP2CA, PPP2CB, PPP2R1A, PPP2R1B, PPP2R2A, PPP2R5A, PPP2R5E, PPP4R1, PPP6C, PPP6R3, PRB2, PRDX1, PRDX2, PRDX3, PRDX4, PRDX5, PRDX6, PRELP, PREP, PRH1, PRKACA, PRKAR2A, PRKCD, PRKCSH, PRKDC, PROM1, PRPF19, PRPF40A, PRPF8, PRPS2, PRPSAP1, PRR4, PRRC1, PRSS27, PRTN3, PRXL2A, PSAP, PSCA, PSMA1, PSMA2, PSMA3, PSMA4, PSMA5, PSMA6, PSMA7, PSMB1, PSMB2, PSMB3, PSMB4, PSMB5, PSMB6, PSMB7, PSMC1, PSMC2, PSMC3, PSMC4, PSMC5, PSMC6, PSMD1, PSMD11, PSMD12, PSMD13, PSMD14, PSMD2, PSMD3, PSMD4, PSMD5, PSMD6, PSMD7, PSMD8, PSMD9, PSME1, PSME2, PSME3, PSMF1, PTBP1, PTGES2, PTGES3, PTGR1, PTK6, PTPA, PTPN12, PTPN23, PTPN6, PTPRC, PURA, PYCARD, PYGB, PYGL, PYM1, QPCT, QSOX1, RAB10, RAB11A, RAB11FIP1, RAB14, RAB18, RAB1B, RAB21, RAB24, RAB25, RAB27A, RAB27B, RAB2A, RAB31, RAB35, RAB3D, RAB3GAP2, RAB5A, RAB5B, RAB5C, RAB6A, RAB7A, RABGAP1, RAC1, RAC2, RACK1, RAD23B, RALA, RALB, RAN, RANBP9, RANGAP1, RAP1A, RAP1B, RAP1GDS1, RAP2B, RAP2C, RARS1, RBBP4, RBM12, RBM14, RBM47, RBMXL2, RBP4, RCC2, RCN1, RCN2, RDH12, RDX, REEP6, RELA, RELCH, RELN, RER1, RETN, REXO2, RHCG, RHOA, RHOB, RHOG, RHOT2, RIC8A, RIGI, RMDN1, RNASE2, RNASE3, RNASE4, RNASET2, RNF213, RNH1, RNPEP, RO60, ROCK1, ROCK2, RP1L1, RP2, RPA3, RPL10, RPL10A, RPL11, RPL12, RPL13, RPL13A, RPL14, RPL15, RPL17, RPL18, RPL18A, RPL19, RPL21, RPL22, RPL23, RPL23A, RPL24, RPL26, RPL27, RPL27A, RPL28, RPL29, RPL3, RPL30, RPL31, RPL32, RPL34, RPL35, RPL35A, RPL36, RPL38, RPL4, RPL5, RPL6, RPL7, RPL7A, RPL8, RPL9, RPLP0, RPLP1, RPLP2, RPN1, RPN2, RPS10, RPS11, RPS12, RPS13, RPS14, RPS15, RPS15A, RPS16, RPS17, RPS18, RPS19, RPS2, RPS20, RPS21, RPS23, RPS24, RPS25, RPS27, RPS28, RPS3, RPS3A, RPS4X, RPS5, RPS6, RPS7, RPS8, RPS9, RPSA, RPTN, RRAGA, RRAGC, RRBP1, RTCA, RTCB, RTN4, RUFY1, RUVBL1, RUVBL2, RYR1, RYR2, RYR3, S100A10, S100A11, S100A12, S100A13, S100A14, S100A16, S100A2, S100A4, S100A6, S100A7, S100A8, S100A9, S100P, SACK1H, SACM1L, SACS, SAFB2, SAMD9, SAMHD1, SAMM50, SAR1A, SAR1B, SASH1, SBDS, SBF1, SBSN, SCEL, SCFD1, SCGB2A1, SCGB3A1, SCIN, SCP2, SCRIB, SCRN3, SDC4, SDCBP, SDCBP2, SDF4, SDHA, SDR16C5, SEC22B, SEC23A, SEC23B, SEC24A, SEC24B, SEC24C, SEC31A, SEC61A1, SEC63, SELENBP1, SEPTIN5, SEPTIN7, SEPTIN8, SEPTIN9, SERBP1, SERPINA1, SERPINA3, SERPINB1, SERPINB10, SERPINB13, SERPINB2, SERPINB3, SERPINB4, SERPINB5, SERPINB6, SERPINB8, SERPINC1, SERPING1, SET, SETD2, SF1, SF3A1, SF3A2, SF3A3, SF3B1, SF3B3, SF3B4, SFN, SFPQ, SFRP1, SGPL1, SH3BGRL, SH3BGRL2, SH3BGRL3, SH3BP1, SH3GL1, SH3GLB1, SH3GLB2, SHMT1, SHMT2, SHTN1, SIL1, SIRAL2, SIRPA, SKAP2, SKP1, SLC25A1, SLC25A11, SLC25A3, SLC25A5, SLC25A6, SLC27A4, SLC2A1, SLC2A3, SLK, SLPI, SMC3, SMPDL3B, SMR3B, SMS, SND1, SNRNP200, SNRPB, SNRPD1, SNRPE, SNX1, SNX3, SNX6, SNX9, SOD1, SOD2, SORD, SOWAHC, SPAG17, SPAG9, SPARCL1, SPCS2, SPECC1L, SPEG, SPG11, SPINK5, SPRR1A, SPRR1B, SPRR2A, SPRR2D, SPRR2F, SPRR3, SPTAN1, SPTBN1, SPTBN2, SPTBN4, SPTBN5, SPTLC1, SQOR, SRP14, SRP19, SRP54, SRP68, SRP72, SRPRA, SRRT, SRSF1, SRSF10, SRSF2, SRSF3, SSB, SSH3, SSR1, SSR3, ST13, STAMBP, STARD10, STARD9, STAT1, STAT3, STAT6, STATH, STIM1, STIP1, STK10, STK24, STK39, STK4, STOM, STOML2, STRAP, STRN, STRN3, STT3B, STUB1, STX7, STXBP2, STXBP3, SUB1, SUCLA2, SUCLG1, SUCLG2, SULF1, SULT2B1, SUN2, SURF4, SVIL, SWAP70, SYAP1, SYNCRIP, SYNE1, SYNE2, SYPL1, SZT2, TACC2, TACSTD2, TAF15, TAGLN2, TALDO1, TARDBP, TARS1, TBC1D2, TBC1D9B, TBCA, TCAF2, TCHH, TCN1, TCP1, TECR, TERF1, TES, TF, TFF3, TFG, TGM1, TGM3, THADA, THBS1, THEM6, TIMP1, TIMP2, TJP1, TJP2, TKFC, TKT, TLN1, TM9SF2, TMCO1, TMED10, TMED2, TMED9, TMEM109, TMEM165, TMEM33, TMEM40, TMEM43, TMEM79, TMOD3, TMPO, TMPRSS11A, TMPRSS11B, TMPRSS11D, TMPRSS11E, TMSB4X, TMX2, TNFAIP2, TNPO1, TNPO3, TOLLIP, TOM1, TOM1L2, TOMM20, TOMM70, TOP1, TOR1AIP1, TPD52, TPD52L1, TPD52L2, TPI1, TPM3, TPM4, TPMT, TPP1, TPP2, TPPP, TPPP3, TPR, TPT1, TRADD, TRAPPC3, TRIM16, TRIM25, TRIM28, TRIM29, TRIM56, TRIOBP, TRIP10, TRMT13, TRRAP, TSG101, TSNAX, TSPO, TST, TTC12, TTC22, TTLL12, TTN, TTR, TUBA1C, TUBA4A, TUBB, TUBB2A, TUBB4B, TUBB6, TUFM, TUFT1, TWF1, TWF2, TXN, TXNDC17, TXNDC5, TXNL1, TYMP, U2AF2, U2SURP, UACA, UBA1, UBA6, UBB, UBE2D3, UBE2G1, UBE2K, UBE2L3, UBE2N, UBE2V1, UBE4B, UBL3, UBQLN2, UBR4, UCHL3, UCHL5, UFL1, UFM1, UGDH, UGGT1, UGP2, ULK3, UNC13D, UNC45A, UNC80, UPP1, UQCRB, UQCRC1, UQCRC2, UQCRFS1, UQCRQ, USO1, USP14, USP15, USP5, USP54, USP6NL, USP7, USP9X, UTRN, VAMP7, VAPA, VARS1, VASP, VAT1, VAV2, VBP1, VCL, VCP, VDAC1, VDAC2, VDAC3, VIM, VN1R5, VNN2, VPS13B, VPS13D, VPS26A, VPS28, VPS29, VPS33A, VPS35, VPS37B, VPS4B, VPS51, VSIG10L, VSIG8, VSNL1, VTN, WARS1, WASF2, WDR1, WDR11, WDR81, WFDC2, WNT5B, WSCD1, XIRP1, XPO1, XRCC5, XRCC6, YARS1, YBX3, YIPF6, YOD1, YWHAB, YWHAE, YWHAG, YWHAH, YWHAQ, YWHAZ, ZC3H15, ZG16B, ZMPSTE24, ZNF185, ZW10
Column: Table_6.XLSX-Total_Proteins_for_Analysis-gene
Caption: The total protein number considered for analysis was reduced to 2031 proteins (Supplementary Table **6**)  Click here for additional data file

Paper: PMC5932525 (part 2 of 2)
